Paper: PMC10526350
Gene lists read by software from the paper's tables and supplementary files (Rummagene). Names were converted to human gene symbols, whatever the organism studied; row order is not kept.

Column: cancers-15-04555.nxml--Ligands
Caption: a subfamily of chemokines and are chemotactic cytokines responsible for guiding immune system cells (**Table 1**)  Basic information on CXC chemokines (α-chemokines)CXCL6, CXCL8,at high concentrations also CXCL1, CXCL2, CXCL3, CXCL5, CXCL7CXCL1, CXCL2, CXCL3, CXCL5, CXCL6, CXCL7, CXCL8, MIFPF-4, CXCL9, CXCL10, CXCL11CXCL12CXCL13CXCL14CXCL16CXCL17CXCL11, CXCL12
Genes (5): CXCL13, CXCL12, CXCL14, CXCL17, CXCL16
